Paper: PMC5882306
Source: Rummagene, which extracts columns of genes from supplementary tables. Genes are given as human symbols even where the study used another organism, and not in the table's order.

Column: oncotarget-09-15895-s005.xlsx-Table_S4_-_Proteome_Diff_Exp-Unnamed_16
Caption: of 0.05 was applied, using 250 randomizations and a minimum fold-change cut-off of 1.5 (**Supplementary Table 4**)
Genes (970): AARS1 ABI1 ABRACL ACAA1 ACAA2 ACADM ACADSB ACADVL ACAT1 ACAT2 ACIN1 ACLY ACO2 ACOT9 ACOX1 ACSS2 ACTB ACTC1 ACTL6A ACTN4 ACTR1A ACTR1B ACTR2 ACTR3 ADD1 ADH5 ADHFE1 ADRM1 ADSL ADSS2 AHCY AHNAK AHSA1 AIFM1 AIMP1 AIMP2 AK2 AK3 AKAP1 AKR1A1 AKR1B1 AKR1D1 ALDH18A1 ALDH1L2 ALDH6A1 ALDH7A1 ALDH9A1 ALDOA ALDOC ANP32A ANP32B ANP32E ANXA1 ANXA11 ANXA2 ANXA4 ANXA5 ANXA6 ANXA7 AP1B1 AP2A2 AP2B1 APEX1 APRT ARCN1 ARF1 ARF4 ARHGAP36 ARHGDIA ARL3 ARPC2 ARPC3 ARPC4 ARPC5 ASAH1 ATG101 ATIC ATP1A1 ATP2A1 ATP2A2 ATP5F1A ATP5F1B ATP5F1C ATP5ME ATP5MG ATP5PB ATP5PD ATP5PF ATP5PO ATP6V1A ATP6V1B2 ATXN2L BAG2 BAG6 BCAS2 BCLAF1 BID BLMH BPNT1 BTF3 BTF3L4 BUB3 BZW1 C1QBP CACYBP CALR CALU CAND1 CANX CAP1 CAPG CAPN2 CAPZA2 CAPZB CARS1 CAST CAT CBR1 CBX3 CBX5 CCAR1 CCAR2 CCDC30 CCT2 CCT3 CCT4 CCT5 CCT6B CCT7 CCT8 CD63 CDC37 CDV3 CELF1 CETN1 CFL1 CFL2 CHCHD2 CHCHD3 CHMP4B CHORDC1 CIAPIN1 CIRBP CKAP4 CKB CLASP1 CLIC1 CLIC4 CLPP CLTA CLTC CMPK1 CNDP2 CNN2 CNN3 CNP COPB1 COPB2 COPE COPG1 COPS4 COPS6 COPS7A COPZ1 COQ9 COTL1 COX4I1 COX5A COX5B CPNE1 CPNE3 CPSF6 CPSF7 CPVL CRABP1 CRIP2 CRYAB CS CSDE1 CSE1L CSNK2A1 CSNK2B CSRP2 CSTB CSTF2 CTBP1 CTH CTHRC1 CTNND1 CTPS1 CTSB CTSC CTTN CUTA CYB5A CYB5R3 DAG1 DAZAP1 DBI DBN1 DBNL DCPS DCTN1 DCTN2 DCTN3 DDAH2 DDB1 DDOST DDX1 DDX17 DDX39A DDX39B DDX3X DDX5 DDX6 DECR2 DEK DHFR DHX9 DKC1 DLAT DLD DLST DNAJA1 DNAJA2 DNAJA3 DNAJB11 DNAJC8 DNM1L DPH5 DPP3 DPP7 DPYSL2 DPYSL3 DPYSL5 DR1 DSTN DTYMK DUT DYNC1H1 DYNC1I2 DYNC1LI1 DYNC1LI2 DYNLL1 DYNLRB2 ECHS1 ECI1 EDC4 EEA1 EEF1A1 EEF1B2 EEF1D EEF1E1 EEF1G EEF2 EFTUD2 EIF1 EIF1AX EIF2S1 EIF2S3 EIF3A EIF3B EIF3D EIF3E EIF3G EIF3H EIF3I EIF3K EIF3L EIF3M EIF4A1 EIF4A2 EIF4A3 EIF4B EIF4E EIF4G1 EIF4G2 EIF4H EIF5 EIF5A EIF5B EIF6 ELAVL1 ELOB ELOC EML1 ENOPH1 ENPP5 EPB41L2 EPRS1 ERH ERLIN2 ERP29 ERP44 ESD ESYT1 ETFA ETFB ETHE1 EWSR1 EZR FAM114A1 FAM114A2 FARSA FARSB FASN FDPS FERMT2 FH FIS1 FKBP1A FKBP3 FKBP4 FKBP5 FLNA FLNB FLNC FMR1 FN3KRP FNTA FSCN1 FUBP1 FUBP3 FUS FXR1 G3BP1 G3BP2 GALK1 GAMT GANAB GAPDH GART GCDH GCLM GDI1 GDI2 GET3 GFM1 GLA GLO1 GLOD4 GLRX GLRX3 GLS GLUD1 GMFB GMPR2 GMPS GNB1 GNB2 GNB4 GNPNAT1 GNS GOLPH3 GORASP2 GOT1 GOT2 GPI GRB2 GRHPR GRPEL1 GSPT1 GSTK1 GSTO2 GSTP1 GTF2A1 H2AC14 H2AC21 H2AZ2 H3-3B H4C3 HADH HADHA HADHB HARS1 HDAC2 HDAC6 HDGF HDHD5 HDLBP HEXA HMGA1 HMGB1 HMGCS1 HNRNPA1 HNRNPA2B1 HNRNPA3 HNRNPAB HNRNPD HNRNPDL HNRNPH1 HNRNPH3 HNRNPK HNRNPL HNRNPM HNRNPR HNRNPU HPRT1 HSD17B10 HSD17B4 HSP90AA1 HSP90AB1 HSP90B1 HSPA2 HSPA4 HSPA5 HSPA8 HSPA9 HSPD1 HSPE1 HSPH1 HYOU1 IDE IDH1 IDH2 IDH3A ILF2 ILF3 IMMT IMPA1 IMPDH2 ITGA6 ITGB1 JPT1 KHDRBS1 KHSRP KIF23 KIF5B KPNA1 KPNA2 KPNA4 KPNA6 KPNB1 KRABD2 LAMB1 LAMP1 LAP3 LASP1 LDHA LMAN1 LMNA LMNB2 LONP1 LRPAP1 LRPPRC LRRFIP2 LSM8 LTA4H LUC7L M6PR MACROH2A1 MACROH2A2 MAK16 MANF MAP4 MAPK3 MAPRE1 MAT2B MATR3 MCM2 MCM3 MCM4 MCM7 MCTS1 MDH1 MDH2 ME1 ME2 MECR MESD MGST3 MPZ MRI1 MSN MTAP MTERF3 MTHFD1 MTHFD1L MTHFD2 MTPN MTX2 MVD MVP MYDGF MYH10 MYH9 MYL12B MYL6 NANS NAP1L1 NAP1L4 NARS1 NASP NAXE NDRG1 NDUFA5 NDUFS3 NEDD8 NES NFX1 NGFR NHLRC2 NIBAN2 NIPSNAP2 NME2 NMRAL1 NNT NOLC1 NONO NPC2 NPEPPS NPR3 NQO1 NSF NTPCR NUCB2 NUCLEOLIN NUDC NUDT16 NUDT21 NUDT5 NUMA1 NUP107 NUTF2 OAT OCIAD1 OGDH OGDHL OGFOD1 OLA1 OPA1 OTUB1 OVCA2 P4HA1 P4HA2 P4HB PA2G4 PABPC3 PABPN1 PAFAH1B1 PAFAH1B2 PAICS PAK2 PAPSS1 PARK7 PCBP2 PCK2 PCMT1 PCNA PCYOX1 PDAP1 PDCD5 PDCD6IP PDHB PDIA3 PDIA4 PDIA6 PDLIM4 PDXDC1 PDXK PEA15 PEBP1 PEF1 PEPD PFAS PFDN2 PFDN4 PFKP PFN2 PGD PGM1 PGP PHB1 PHB2 PHGDH PICALM PIN1 PITPNA PKM PLBD2 PLEC PLIN3 PLK4 PLOD3 PLRG1 PMPCA POLR2E POU3F3 PPA1 PPIB PPIE PPIF PPM1G PPME1 PPP1CB PPP1CC PPP1R12A PPP1R7 PPP2CA PPP2R1A PPP2R1B PPP2R2A PPT1 PRDX2 PRDX3 PRDX4 PRDX5 PRDX6 PREP PRKAR1A PRKAR2A PRKCSH PRMT1 PRMT5 PRPF19 PRPF31 PRPF8 PRUNE2 PRX PSAT1 PSIP1 PSMA1 PSMA2 PSMA3 PSMA4 PSMA5 PSMA6 PSMA7 PSMB1 PSMB2 PSMB3 PSMB4 PSMB5 PSMB6 PSMB7 PSMC1 PSMC2 PSMC3 PSMC4 PSMC5 PSMC6 PSMD1 PSMD10 PSMD11 PSMD12 PSMD13 PSMD14 PSMD2 PSMD3 PSMD4 PSMD5 PSMD6 PSMD7 PSMD8 PSPC1 PTBP1 PTGES3 PTPA PTRH2 PUF60 PURA PYCR1 PYCR3 PYGB QDPR QKI RAB1A RAB6B RAB7A RAC1 RACK1 RAD23B RALA RAN RANBP1 RANGAP1 RAP1A RARS1 RAVER1 RBBP4 RBBP9 RBM14 RBM25 RBM39 RBM8A RBMS1 RBMX RBP1 RCC1 RCN1 RCN2 RDX RHOA RNASEH2A RNH1 RNMT RNPEP RNPS1 RPA1 RPL10 RPL11 RPL12 RPL13A RPL14 RPL17 RPL18 RPL18A RPL19 RPL21 RPL22 RPL22L1 RPL23 RPL24 RPL27 RPL27A RPL31 RPL32 RPL34 RPL35 RPL35A RPL36 RPL37A RPL38 RPL4 RPL5 RPL6 RPL7A RPL8 RPL9 RPLP0 RPLP1 RPLP2 RPN1 RPN2 RPS11 RPS12 RPS13 RPS14 RPS15 RPS15A RPS16 RPS17 RPS19 RPS2 RPS21 RPS23 RPS24 RPS25 RPS27A RPS27L RPS3 RPS3A RPS4X RPS5 RPS6 RPS7 RPS8 RPSA RRM1 RRP9 RSU1 RTCB RTN4 RTRAF RUVBL1 S100A10 S100A11 S100A6 SAE1 SAFB2 SAP18 SAR1A SARNP SART3 SCARB2 SCCPDH SCO1 SCP2 SCPEP1 SDCBP SDF2 SDHA SDHAF2 SDHB SEC13 SEC23A SEC23B SEC23IP SEC31A SEPHS1 SEPTIN11 SEPTIN7 SEPTIN9 SERPINB1 SERPINH1 SET SF1 SF3A1 SF3A2 SF3A3 SF3B2 SF3B3 SF3B4 SFPQ SFXN1 SGTA SH3BGRL SH3BGRL3 SH3GLB1 SHMT2 SIRT2 SKIC8 SLC25A17 SLC25A3 SLC25A4 SLC26A6 SLIT2 SMARCC2 SND1 SNRNP200 SNRNP40 SNRPD1 SNRPD2 SNRPD3 SNRPE SNRPF SNRPG SNU13 SNX2 SNX3 SOD1 SOD2 SON SOX10 SPG7 SPTAN1 SPTBN1 SRI SRM SRRM1 SRRM2 SRRT SRSF1 SRSF2 SRSF3 SRSF5 SRSF6 SSB SSBP1 SSR1 SSR4 SSRP1 STARD5 STAT3 STIP1 STMN1 STOML2 STRAP STX7 SUB1 SUCLA2 SUCLG1 SUPT16H SYNCRIP SYNM TAGLN2 TALDO1 TARDBP TARS1 TBCA TBL1XR1 TCEA1 TCP1 TFAM TFG TFRC THOP1 THRAP3 THUMPD1 TIA1 TIMM8A TKT TLN1 TMED10 TMED5 TMED9 TMOD2 TMOD3 TNPO1 TOM1 TOMM20 TOMM22 TOMM70 TPD52L2 TPI1 TPM1 TPM3 TPM4 TPP1 TPR TRA2A TRA2B TRIM28 TSNAX TTLL12 TUBA1C TUBA4A TUBB TUBB2A TUBB4B TUBB6 TUFM TWF1 TWF2 TXNDC12 TXNDC5 TXNL1 TXNRD1 TYMS U2AF1 U2AF2 UBA2 UBAP2L UBE2D2 UBE2E1 UBE2I UBE2K UBE2L3 UBE2M UBE2N UBE2V1 UBQLN1 UBQLN4 UBXN1 UCHL1 UGDH UGGT1 UQCRC1 UQCRFS1 USP14 USP5 USP7 VARS1 VAT1 VCL VCP VDAC1 VDAC2 VDAC3 VIM VPS26A VPS29 VPS35 VWA5A WARS1 WASF2 WDR1 WDR77 XPNPEP1 XPO1 XRCC5 YARS1 YBX1 YBX3 YWHAB YWHAE YWHAH YWHAQ YWHAZ ZYX
